Source: Rummagene, which extracts columns of genes from supplementary tables. Genes are given as human symbols even where the study used another organism, and not in the table's order.

Genes (7): ACTB, TJP1, PTGS2, MUC2, TNF, CLDN1, RPL4
Column: 40104_2021_655_MOESM1_ESM.docx-0-Gene2
Caption: mucosa samples were analyzed for gene expression by quantitative real-time PCR (qRT-PCR). Briefly, approximately **1**  Additional file 1. Table S1 Gene-specific primer sequences and PCR conditions

Paper: PMC8753815
